Paper: PMC12238561 (part 1 of 17)
Source: Rummagene, which extracts columns of genes from supplementary tables. Genes are given as human symbols even where the study used another organism, and not in the table's order.

Column: 42003_2025_8460_MOESM2_ESM.xlsx-IDs_S01_LF_C1_3h-Unnamed_5
Genes (1533): AACS, AARS1, ABAT, ABCB7, ABCE1, ABCF1, ABHD10, ABHD11, ABHD14B, ABLIM1, ACAA1, ACAA2, ACAD9, ACADM, ACADS, ACADSB, ACADVL, ACAT1, ACAT2, ACBD3, ACBD5, ACIN1, ACLY, ACO1, ACO2, ACOT11, ACOT2, ACOX1, ACOX2, ACP1, ACSF2, ACSL1, ACSL3, ACSL4, ACSL5, ACSS1, ACSS2, ACTB, ACTN1, ACTN4, ACTR2, ACTR3, ACY1, ACY3, ADA, ADAM10, ADAM9, ADD1, ADD3, ADH1C, ADH5, ADI1, ADSS2, AFDN, AFG3L2, AGFG1, AGMAT, AGPS, AGR2, AGR3, AHCY, AHCYL1, AHNAK, AIFM1, AIMP1, AIMP2, AK1, AK2, AK3, AK4, AKR1A1, AKR1B10, AKR1C1, AKR1C3, AKR7A2, AKR7A3, ALB, ALDH18A1, ALDH1A1, ALDH1B1, ALDH2, ALDH3A1, ALDH3A2, ALDH6A1, ALDH7A1, ALDH9A1, ALDOA, ALDOB, ALDOC, ALYREF, AMACR, ANKS4B, ANP32A, ANP32B, ANPEP, ANXA1, ANXA10, ANXA11, ANXA13, ANXA2, ANXA3, ANXA4, ANXA5, ANXA7, AP1B1, AP1G1, AP1M2, AP1S1, AP2A1, AP2M1, APEH, APEX1, API5, APMAP, APOA4, APRT, ARCN1, ARF3, ARF4, ARF5, ARFGAP2, ARFGEF2, ARHGAP1, ARHGAP17, ARHGAP18, ARHGDIA, ARHGEF16, ARL8A, ARPC1B, ARPC2, ARPC3, ARPC5, ARRB1, ASL, ASPH, ASS1, ATAD3A, ATIC, ATOX1, ATP13A1, ATP1A1, ATP1B1, ATP2A2, ATP2B1, ATP5F1A, ATP5F1B, ATP5F1C, ATP5F1D, ATP5PB, ATP5PD, ATP5PF, ATP5PO, ATP6V1A, ATP6V1B2, ATP6V1C1, ATR, ATRN, BAG6, BANF1, BAX, BCAP31, BCAR1, BCAS1, BCL2L14, BCL2L15, BDH2, BIN1, BKGD, BLVRB, BPHL, BPNT1, BRI3BP, BROX, BSG, BTF3, BUB3, BZW1, BZW2, C1orf116, C6orf132, CA2, CAB39, CACYBP, CAD, CADPS, CALD1, CALM1, CALML4, CALML5, CALR, CALU, CAMK2D, CAMK2G, CAND1, CANX, CAP1, CAPG, CAPN1, CAPN2, CAPN5, CAPNS1, CAPRIN1, CAPZA1, CAPZA2, CAPZB, CARD11, CARM1, CARMIL1, CARS1, CASK, CASP3, CAST, CAT, CBR1, CC2D1A, CCAR2, CCDC144A, CCDC47, CCT2, CCT3, CCT4, CCT5, CCT6A, CCT7, CCT8, CD151, CD2AP, CD46, CD59, CD63, CDC42, CDC50A, CDH1, CDH17, CDHR2, CDK5RAP3, CDKN2AIP, CDV3, CEMIP2, CES2, CFAP44, CFL1, CGN, CHCHD2, CHCHD3, CHD4, CHGA, CHMP1A, CHMP2B, CHMP4B, CHMP5, CIAPIN1, CIB1, CKAP4, CKMT1B, CLCA1, CLIC1, CLIC4, CLINT1, CLPTM1, CLTA, CLTB, CLTC, CMAS, CMBL, CMPK1, CNDP2, CNN2, CNN3, CNOT1, CNOT12, CNPY2, COASY, COG4, COL17A1, COLGALT1, COMT, COPA, COPB1, COPB2, COPE, COPG1, COPS4, COQ9, CORO1B, CORO1C, CORO7, COTL1, COX17, COX4I1, COX5A, COX5B, COX6B1, COX6C, COXFA4L3, CPD, CPNE1, CPNE3, CPS1, CPT1A, CPT2, CRAT, CRYL1, CRYZ, CS, CSDE1, CSE1L, CSNK2B, CSRP1, CST3, CSTB, CTBP2, CTNNA1, CTNNB1, CTNND1, CTSB, CTSD, CTSS, CTSZ, CTTN, CXADR, CYB5A, CYB5B, CYB5R1, CYB5R3, CYBRD1, CYC1, CYCS, CYFIP1, CYP2S1, CYP51A1, CYRIB, DAD1, DAP3, DARS1, DBI, DBNL, DCD, DCTD, DCTN1, DCTN2, DCTN3, DCTPP1, DDAH1, DDAH2, DDB1, DDC, DDOST, DDX1, DDX17, DDX21, DDX39B, DDX3X, DDX46, DDX5, DDX6, DECR1, DEK, DENR, DHCR7, DHRS1, DHRS4, DHX15, DHX9, DIAPH1, DLD, DLG1, DLST, DMBT1, DNAJA2, DNAJB1, DNAJC3, DNAJC7, DNAJC9, DNM1L, DNM2, DNPH1, DPP3, DPYSL2, DRG1, DSC2, DSG1, DSG2, DSP, DST, DSTN, DTYMK, DYNC1H1, DYNC1I2, DYNC1LI2, DYNC2H1, ECH1, ECHDC1, ECHS1, ECI2, EEA1, EEF1A1, EEF1B2, EEF1D, EEF1G, EEF2, EFHD2, EFTUD2, EHD1, EHD4, EHHADH, EIF1AX, EIF2S1, EIF2S2, EIF2S3, EIF3A, EIF3B, EIF3CL, EIF3E, EIF3F, EIF3G, EIF3H, EIF3I, EIF3J, EIF3L, EIF4A1, EIF4A2, EIF4A3, EIF4B, EIF4G1, EIF4G2, EIF4H, EIF5A, EIF5B, EIF6, ELOB, ELOC, EMC1, EML2, EML4, ENO1, ENSA, EPB41L1, EPB41L2, EPB41L3, EPCAM, EPHX1, EPHX2, EPPK1, EPRS1, EPS15L1, EPS8, EPS8L2, EPS8L3, ERAP1, ERGIC1, ERH, ERLIN2, ERO1A, ERP29, ERP44, ESD, ESYT1, ESYT2, ETF1, ETFA, ETFB, ETFDH, ETHE1, EWSR1, EZR, F11R, FABP1, FABP2, FABP5, FADS2, FAF2, FAM114A1, FAM120A, FAM186A, FAM3C, FAM3D, FARSA, FARSB, FAS, FASN, FBL, FBP1, FBXO2, FCGBP, FDFT1, FDPS, FDX1, FDXR, FER1L6, FH, FHL2, FIS1, FKBP2, FKBP3, FKBP4, FLG2, FLII, FLNA, FLNB, FNDC3A, FSCN1, FUBP1, FUBP3, FUS, FUT5, G3BP1, G3BP2, G6PD, GAK, GALE, GALK1, GALNT1, GALNT6, GALNT7, GANAB, GAPDH, GARS1, GART, GATM, GBE1, GCLC, GCN1, GDA, GDI2, GDPD3, GFPT1, GFUS, GGCT, GHITM, GIP, GIPC1, GIPC2, GLB1, GLG1, GLO1, GLOD4, GLRX, GLRX3, GLS, GLUD1, GMDS, GMPPB, GNA11, GNA13, GNAI3, GNAS, GNB1, GNB2, GNPDA1, GNS, GOLGA2, GOLGB1, GOLM1, GORASP2, GOT1, GOT2, GPA33, GPD1L, GPD2, GPHN, GPI, GPX1, GPX4, GRB2, GRHPR, GRN, GRPEL1, GSN, GSPT1, GSR, GSS, GSTA1, GSTM2, GSTM3, GSTO1, GSTP1, GSTT1, GTF2I, H1-0, H1-4, H1-5, H2AC17, H2BC12L, H3C12, H4C16, HACL2, HADH, HADHA, HADHB, HARS1, HDGF, HDHD5, HDLBP, HEBP1, HECTD3, HEPH, HEXA, HEXB, HID1, HIP1R, HK2, HKDC1, HLA-A, HLA-C, HLA-G, HMGA1, HMGB1, HMGB2, HMGCL, HMGCS1, HMGCS2, HMGN1, HMOX1, HMOX2, HNRNPA0, HNRNPA1, HNRNPA2B1, HNRNPA3, HNRNPC, HNRNPD, HNRNPDL, HNRNPF, HNRNPH1, HNRNPH3, HNRNPK, HNRNPL, HNRNPM, HNRNPR, HNRNPU, HNRNPUL1, HNRNPUL2, HOOK2, HP1BP3, HPGD, HPRT1, HSD17B10, HSD17B11, HSD17B12, HSD17B2, HSD17B4, HSD17B8, HSDL2, HSP90AA1, HSP90AB1, HSP90B1, HSPA1A, HSPA4, HSPA4L, HSPA5, HSPA8, HSPA9, HSPB1, HSPD1, HSPE1, HSPG2, HSPH1, HTATIP2, HUWE1, HYOU1, IARS1, IARS2, IDE, IDH1, IDH2, IDH3A, IDH3B, IDI1, IGF2BP2, IGF2R, IGFBP2, ILF2, ILF3, ILK, IMMT, IMPDH2, INF2, IPO4, IPO5, IPO7, IQGAP1, IQGAP2, IRF2BP2, IST1, ITGA6, ITGB1, ITGB4, ITLN1, ITPR3, IVD, JPT1, JPT2, JUP, KARS1, KHSRP, KIAA1217, KIF13B, KIF5B, KLC4, KPNA6, KPNB1, KRT1, KRT10, KRT14, KRT18, KRT19, KRT2, KRT20, KRT5, KRT6B, KRT7, KRT8, KRT9, KTN1, LACTB2, LAD1, LAMP1, LAP3, LARP4B, LARS1, LASP1, LBR, LDHA, LDHB, LETM1, LGALS3, LGALS3BP, LGALS4, LIMA1, LIN7C, LIPA, LLGL2, LMAN1, LMAN2, LMNA, LMNB1, LMNB2, LMO7, LNPK, LOC102724023, LONP1, LPP, LRBA, LRPPRC, LRRC40, LRRC47, LRRC59, LRRCC1, LRRFIP1, LRRK2, LSM6, LSR, LSS, LTA4H, LTF, LUC7L2, LUC7L3, LUZP1, LY75, LYAR, LYN, LYPLA1, LYPLA2, LYZ, LZIC, M6PR, MACROH2A1, MAGT1, MAN2A1, MANF, MAOA, MAP2K1, MAP2K2, MAP4, MAPK3, MAPRE1, MAPRE2, MARCKS, MARCKSL1, MARK2, MARS1, MAT2A, MAT2B, MATR3, MAVS, MBOAT7, MCCC2, MCM7, MCU, MDH1, MDH2, ME1, MESD, MGAM2, MIA3, MICAL1, MIF, MINK1, MISP, MLEC, MME, MOB1B, MOCS1, MOGS, MPI, MPST, MRPL11, MRPL15, MRPL44, MRPS18B, MRPS2, MRPS22, MRPS34, MRTO4, MT-CO2, MTA2, MTAP, MTCH2, MTDH, MTHFD1, MTREX, MTTP, MTX1, MTX2, MUC1, MUC13, MUC17, MUC2, MUC6, MVD, MVP, MYCBP, MYDGF, MYH14, MYH9, MYL1, MYL12B, MYL6, MYO15B, MYO18A, MYO1A, MYO1C, MYO1D, MYO1E, MYO6, MYO7B, MYOF, NAA15, NAMPT, NANS, NAPG, NAPRT, NARS1, NASP, NCKAP1, NCLN, NDRG1, NDUFA12, NDUFA2, NDUFA5, NDUFA6, NDUFA7, NDUFB10, NDUFS1, NDUFS2, NDUFS7, NDUFS8, NDUFV1, NHERF1, NHP2, NIBAN1, NIBAN2, NIPSNAP1, NIPSNAP2, NIT2, NME1, NMI, NNT, NOMO1, NONO, NOP2, NOP56, NOP58, NPC2, NPEPPS, NPM1, NPTN, NQO1, NSDHL, NSF, NSFL1C, NT5C3A, NUBP1, NUCB2, NUCLEOLIN, NUDC, NUDCD1, NUDT16, NUDT5, NUMA1, NUP205, NUP62, NUP98, NUTF2, OAS1, OAT, OCIAD1, OCIAD2, OCLN, OGDH, OLA1, OLFM4, OPA1, OPTN, OSBP, OTC, OTUB1, OXA1L, OXCT1, P4HA1, P4HA2, P4HB, PA2G4, PABPC1, PABPN1, PACSIN2, PAFAH1B1, PAICS, PAK1, PAK2, PALLD, PARK7, PARP1, PARP4, PBDC1, PBLD, PC, PCBD1, PCBP1, PCBP2, PCCA, PCK1, PCK2, PCMT1, PCNA, PCNP, PCYOX1, PDAP1, PDCD4, PDCD6, PDCD6IP, PDHA1, PDIA3, PDIA4, PDIA5, PDIA6, PDLIM1, PDLIM2, PDLIM5, PDS5A, PDS5B, PDXDC1, PEBP1, PEPD, PEX11B, PFAS, PFDN1, PFKFB2, PFKL, PFKP, PFN1, PGAM1, PGAM5, PGD, PGK1, PGLS, PGM1, PGM2, PGP, PGRMC1, PGRMC2, PHB1, PHB2, PHGDH, PHPT1, PICALM, PIGR, PITPNB, PITRM1, PKM, PKP2, PKP3, PLBD2, PLCB3, PLEC, PLIN3, PLOD1, PLOD2, PLOD3, PLS1, PLS3, PLXNB2, PML, PMM2, PMPCA, PMPCB, PMVK, PNP, POF1B, PON2, POR, PPA1, PPA2, PPCS, PPIA, PPIB, PPL, PPM1A, PPM1G, PPP1R12A, PPP1R13L, PPP1R7, PPP2R1A, PPP3CA, PPP4R1, PPP6R3, PRDX1, PRDX2, PRDX3, PRDX4, PRDX5, PRDX6, PREP, PRKAA1, PRKAG1, PRKAR2A, PRKCD, PRKCSH, PRKDC, PRMT5, PRPF19, PRPF31, PRPF40A, PRPF8, PRPS1, PRPSAP2, PRR15, PRRC1, PRRC2C, PRXL2A, PRXL2B, PSAP, PSAT1, PSMA1, PSMA3, PSMA4, PSMA5, PSMA7, PSMB1, PSMB3, PSMB4, PSMB5, PSMB6, PSMB7, PSMB8, PSMC1, PSMC2, PSMC3, PSMC4, PSMC5, PSMC6, PSMD1, PSMD10, PSMD11, PSMD12, PSMD13, PSMD14, PSMD2, PSMD3, PSMD4, PSMD5, PSMD6, PSMD7, PSMD8, PSME1, PSME2, PTBP1, PTER, PTGES3, PTGR1, PTPN11, PTPRF, PUF60, PXN, PYCARD, PYCR1, PYGB, PYGL, QARS1, QDPR, QSOX1, RAB10, RAB11B, RAB14, RAB1B, RAB27B, RAB2A, RAB5C, RAB6A, RAB7A, RABGGTA, RAC1, RACK1, RAD23B, RALB, RALY, RAN, RANBP2, RANGAP1, RAP2C, RAPH1, RARS1, RBBP4, RBBP7, RBM14, RBM25, RBM47, RBM4B, RBM8A, RBMX, RBP2, RCC1, RCC2, RCN1, RDH11, REEP6, REG4, RETSAT, RHOA, RHPN2, RNASE1, RNASET2, RNH1, RNMT, RNPEP, ROCK2, RPIA, RPL10, RPL10A, RPL12, RPL13, RPL13A, RPL14, RPL15, RPL17, RPL18, RPL18A, RPL19, RPL21, RPL22, RPL23, RPL23A, RPL24, RPL26, RPL27, RPL27A, RPL28, RPL29, RPL3, RPL30, RPL31, RPL35, RPL35A, RPL36, RPL36A, RPL38, RPL4, RPL5, RPL6, RPL7, RPL7A, RPL8, RPLP0, RPLP2, RPN1, RPN2, RPRD1B, RPS10, RPS11, RPS12, RPS13, RPS14, RPS16, RPS17, RPS18, RPS19, RPS2, RPS20, RPS21, RPS25, RPS27A, RPS3, RPS3A, RPS4X, RPS5, RPS6, RPS6KA1, RPS7, RPS8, RPS9, RPSA2, RRBP1, RSL1D1, RTCB, RTN4, RTRAF, RUVBL1, RUVBL2, S100A10, S100A11, S100A13, S100A14, S100A4, S100A6, S100P, SACM1L, SAE1, SAFB, SAR1A, SARNP, SARS1, SARS2, SART1, SCARB2, SCCPDH, SCD, SCIN, SCP2, SCRIB, SCRN1, SDCBP2, SDHA, SDHB, SEC13, SEC16A, SEC22B, SEC23A, SEC23B, SEC23IP, SEC24C, SEC31A, SEC61A1, SEC61B, SEC62, SELENBP1, SEPHS2, SEPTIN11, SEPTIN2, SEPTIN7, SEPTIN8, SEPTIN9, SERBP1, SERPINB1, SERPINB5, SERPINB6, SERPINH1, SET, SF3A1, SF3A3, SF3B1, SF3B2, SF3B3, SFN, SFPQ, SFXN1, SFXN3, SGPL1, SH3BGRL, SH3GL1, SH3GLB2, SH3KBP1, SHMT1, SHMT2, SHPK, SHROOM3, SHTN1, SI, SIAE, SKP1, SLC12A2, SLC16A1, SLC16A3, SLC25A1, SLC25A13, SLC25A24, SLC25A3, SLC25A5, SLC2A1, SLC3A2, SLC4A4, SLC5A1, SLC67A1, SLC6A8, SLK, SMC3, SMIM24, SMS, SND1, SNRNP200, SNRNP70, SNRPA1, SNRPB, SNRPB2, SNRPD2, SNRPD3, SNX1, SNX12, SNX2, SNX3, SNX6, SOD1, SORD, SPAG9, SPATS2L, SPINT1, SPR, SPTAN1, SPTBN1, SPTLC1, SPTLC2, SQOR, SRC, SRI, SRP54, SRP68, SRP72, SRRM2, SRRT, SRSF1, SRSF11, SRSF2, SRSF5, SRSF6, SSB, SSBP1, SSH3, SSR1, SSR4, SSRP1, ST13, STARD10, STAT1, STAT3, STAU1, STIP1, STK24, STK39, STMN1, STOML2, STT3A, STT3B, STX7, STXBP2, STXBP3, SUB1, SUCLA2, SUCLG1, SUCLG2, SUGT1, SULT1A1, SUN1, SUPT16H, SUPT6H, SURF4, SVIL, SYNCRIP, SYNJ2BP, SYTL4, TACSTD2, TAGLN2, TALDO1, TARDBP, TARS1, TBCA, TBCB, TBCD, TBL1XR1, TBL2, TCEA1, TCOF1, TCP1, TECR, TEP1, TES, TF, TFAM, TFF2, TFF3, TFG, TFRC, THOP1, THRAP3, THYN1, TIMM44, TJP1, TJP2, TJP3, TKFC, TKT, TLN1, TM9SF2, TM9SF3, TMCO1, TMED10, TMED4, TMED9, TMOD3, TMPO, TMT1B, TMX1, TNIK, TNPO1, TOM1, TOMM22, TOMM5, TOMM70, TOP1, TOR1AIP1, TOR1AIP2, TP53I11, TP53I3, TPD52, TPD52L2, TPI1, TPM1, TPM3, TPM4, TPMT, TPP2, TPR, TRA2B, TRAM1, TRAP1, TRAPPC3, TRIM25, TRIM28, TRIR, TSC22D1, TSFM, TSG101, TSN, TSNAX, TST, TTC38, TTLL12, TUBA1B, TUBB, TUBB4B, TUFM, TWF1, TWF2, TXLNA, TXN, TXNDC12, TXNDC17, TXNDC5, TXNL1, TXNRD1, U2SURP, UBA1, UBE2D3, UBE2K, UBE2L3, UBE2N, UBE2V2, UBL4A, UBR4, UFL1, UGDH, UGGT1, UGP2, UGT1A1, UNC45A, UQCRB, UQCRC1, UQCRC2, UQCRFS1, UQCRH, USH1C, USO1, USP14, USP5, USP7, USP9X, VAMP3, VAMP8, VAPA, VAPB, VARS1, VASP, VAT1, VCL, VCP, VDAC1, VDAC2, VIL1, VILL, VNN1, VPS35, VPS4B, VSNL1, VTA1, VWA5A, WASL, WDR1, WIPF2, XDH, XPNPEP1, XPO1, XRCC5, XRCC6, YARS1, YBX1, YKT6, YLPM1, YWHAB, YWHAE, YWHAH, YWHAQ, YWHAZ, ZC3HAV1, ZYX, ZZEF1

Column: 42003_2025_8460_MOESM2_ESM.xlsx-IDs_S02_OPN_C1_3h-Unnamed_5
Genes (1708): AACS, AARS1, ABAT, ABCB7, ABCC3, ABCD3, ABCF1, ABHD10, ABHD11, ABHD14B, ABLIM1, ABRAXAS2, ACAA1, ACAA2, ACACA, ACAD9, ACADM, ACADS, ACADSB, ACADVL, ACAT1, ACAT2, ACBD3, ACBD5, ACIN1, ACLY, ACO1, ACO2, ACOT11, ACOT2, ACOX1, ACP1, ACSL1, ACSL3, ACSL4, ACSL5, ACSS1, ACSS2, ACTB, ACTN1, ACTN4, ACTR1A, ACTR2, ACTR3, ACY1, ACY3, ADA, ADAM10, ADAM9, ADAR, ADD1, ADD3, ADGRG7, ADH1C, ADH5, ADI1, ADSS2, AFDN, AFG3L2, AGFG1, AGMAT, AGPS, AGR2, AGR3, AGRN, AHCY, AHCYL1, AHNAK, AHNAK2, AIFM1, AIMP1, AK1, AK2, AK3, AK4, AKR1A1, AKR1B10, AKR1C3, AKR7A2, AKR7A3, ALB, ALCAM, ALDH18A1, ALDH1A1, ALDH1B1, ALDH2, ALDH3A1, ALDH3A2, ALDH6A1, ALDH7A1, ALDH9A1, ALDOA, ALDOB, ALDOC, ALYREF, ANK2, ANKHD1, ANP32A, ANP32B, ANPEP, ANXA1, ANXA10, ANXA11, ANXA13, ANXA2, ANXA3, ANXA4, ANXA5, ANXA7, AOC1, AP1B1, AP1G1, AP1M2, AP2A1, AP2A2, AP2B1, AP2M1, AP3B1, AP3D1, APAF1, APEH, APEX1, API5, APMAP, APOA4, APRT, ARCN1, ARF1, ARF4, ARF5, ARFGAP2, ARFGAP3, ARFIP1, ARHGAP1, ARHGAP17, ARHGAP18, ARHGDIA, ARHGEF16, ARL6IP5, ARL8B, ARMC1, ARPC1A, ARPC1B, ARPC2, ARPC3, ARPC4, ARPC5, ARRB1, ARSL, ASL, ASPH, ASS1, ATAD3A, ATIC, ATL3, ATP13A1, ATP1A1, ATP1B1, ATP2A2, ATP2B1, ATP5F1A, ATP5F1B, ATP5F1C, ATP5F1D, ATP5ME, ATP5MG, ATP5PB, ATP5PD, ATP5PF, ATP5PO, ATP6V1A, ATP6V1B2, ATP6V1C1, ATP6V1E1, ATP6V1H, ATXN2L, BAG6, BAIAP2, BAIAP2L1, BAX, BCAP31, BCAS1, BCKDHA, BCKDK, BCL2L1, BCL2L14, BDH1, BKGD, BLTP2, BLVRB, BPNT1, BPTF, BRI3BP, BROX, BSG, BTF3, BUB3, BZW1, BZW2, C1QBP, C1orf116, C6orf132, CA1, CA2, CACYBP, CAD, CALM1, CALML4, CALR, CAMK2D, CAMK2G, CAND1, CANX, CAP1, CAPG, CAPN1, CAPN2, CAPN5, CAPNS1, CAPRIN1, CAPZA1, CAPZA2, CAPZB, CARM1, CARMIL1, CARS1, CASK, CASP3, CASP6, CAST, CAT, CBR1, CBX3, CBX5, CC2D1A, CCAR1, CCDC47, CCDC6, CCT2, CCT3, CCT4, CCT5, CCT6A, CCT7, CCT8, CD2AP, CD44, CD63, CD9, CDC37, CDC50A, CDH1, CDH17, CDHR2, CDHR5, CDK5RAP3, CDKN2AIP, CDV3, CEMIP2, CENPE, CERT1, CES2, CFL1, CGN, CHCHD2, CHCHD3, CHCHD4, CHD4, CHGA, CHMP1A, CHMP2A, CHMP4B, CHMP5, CHMP7, CHP1, CIAPIN1, CIB1, CKAP4, CKB, CKMT1B, CLCA1, CLIC1, CLIC4, CLINT1, CLMN, CLTA, CLTB, CLTC, CMAS, CMBL, CMC1, CMPK1, CNDP2, CNN2, CNN3, CNOT12, CNP, CNPY2, COASY, COG4, COG5, COG7, COL17A1, COLGALT1, COMT, COPA, COPB1, COPB2, COPE, COPG1, COPS4, COPS5, COPZ1, COQ7, COQ9, CORO1B, CORO1C, CORO2A, COTL1, COX4I1, COX5A, COX5B, COX6B1, COX6C, COX7A2L, COXFA4L3, CPD, CPNE1, CPNE3, CPOX, CPS1, CPSF6, CPT1A, CPT2, CRAT, CRK, CRKL, CRYBG2, CRYL1, CRYZ, CS, CSDE1, CSE1L, CSNK2A3, CSRP1, CSTB, CSTF2, CTBP1, CTNNA1, CTNNB1, CTNND1, CTPS2, CTSB, CTSC, CTSD, CTSE, CTSZ, CTTN, CUL3, CUX1, CYB5A, CYB5B, CYB5R3, CYBRD1, CYC1, CYCS, CYFIP1, CYP27A1, CYP2C8, CYP2S1, CYP51A1, CYRIB, DAD1, DARS1, DAZAP1, DBI, DBNL, DCPH1, DCPS, DCTD, DCTN1, DCTN2, DCTN3, DCTPP1, DDAH1, DDAH2, DDB1, DDOST, DDX1, DDX17, DDX19A, DDX21, DDX39B, DDX3Y, DDX42, DDX46, DDX5, DDX6, DECR1, DEK, DENND4C, DGKA, DHCR24, DHCR7, DHRS1, DHRS11, DHRS4, DHRS7, DHX15, DHX9, DIABLO, DIAPH1, DIP2B, DKC1, DLAT, DLD, DLG1, DLST, DMBT1, DNAJA2, DNAJB1, DNAJB11, DNAJC10, DNAJC2, DNAJC3, DNAJC7, DNAJC9, DNM1L, DNM2, DNPEP, DPM3, DPP3, DPP4, DPYSL2, DPYSL5, DSC2, DSG2, DSP, DST, DSTN, DTYMK, DUSP3, DYNC1H1, DYNC1I2, DYNC1LI2, DYNLL2, ECH1, ECHDC1, ECHS1, EDC4, EEA1, EEF1A1, EEF1B2, EEF1D, EEF1G, EEF2, EFHD2, EFTUD2, EHD1, EHD4, EHHADH, EIF1AX, EIF2AK2, EIF2S1, EIF2S2, EIF2S3, EIF3A, EIF3B, EIF3CL, EIF3E, EIF3F, EIF3H, EIF3I, EIF3J, EIF3L, EIF4A1, EIF4A2, EIF4B, EIF4E, EIF4G1, EIF4G2, EIF4H, EIF5, EIF5A, EIF5B, EIF6, ELAVL1, ELMOD2, ELOB, ELOC, EMC1, EMD, EML2, EML4, ENO1, ENO3, ENSA, EPB41, EPB41L2, EPB41L3, EPCAM, EPHX1, EPHX2, EPPK1, EPRS1, EPS8, EPS8L2, EPS8L3, ERAP1, ERGIC1, ERH, ERLIN2, ERMP1, ERO1A, ERP29, ERP44, ESD, ESYT1, ESYT2, ETFA, ETFB, ETHE1, EVPL, EWSR1, EXOC3, EXOC4, EZR, F11R, FABP1, FABP2, FABP5, FAM114A1, FAM120A, FAM3C, FARSA, FARSB, FASN, FASTKD4, FBL, FBLIM1, FBP1, FCGBP, FDFT1, FDPS, FDX1, FDXR, FEN1, FER1L6, FGD4, FGD6, FH, FHL2, FIS1, FKBP1A, FKBP3, FKBP4, FLII, FLNA, FLNB, FLOT1, FNBP1L, FNDC3A, FUBP1, FUBP3, FUCA2, FUS, FXR1, FXR2, G3BP1, G3BP2, G6PD, GAK, GALE, GALK2, GALM, GALNT1, GALNT3, GALNT7, GANAB, GAPDH, GARS1, GART, GATM, GBE1, GCC2, GCLC, GCN1, GCNT3, GDA, GDI2, GDPD3, GET3, GFPT1, GFUS, GGCT, GGH, GGT1, GHITM, GLB1, GLG1, GLO1, GLOD4, GLRX, GLRX3, GLS, GLUD1, GMDS, GMPPB, GMPR2, GNA11, GNA13, GNAI3, GNB2, GNPAT, GNPNAT1, GNS, GOLGA2, GOLGA3, GOLGA5, GOLGB1, GOLM1, GORASP2, GOT1, GOT2, GPA33, GPD1L, GPD2, GPHN, GPI, GPS1, GPX1, GPX2, GPX4, GRB2, GRHPR, GRN, GRPEL1, GRSF1, GSDMB, GSN, GSPT1, GSR, GSS, GSTA2, GSTK1, GSTM2, GSTM3, GSTO1, GSTP1, GSTT1, GTF2I, GTF3C4, H1-0, H1-4, H1-5, H2AC6, H2BC11, H2BC12, H3C12, H4C16, HADH, HADHA, HADHB, HARS1, HCCS, HDAC1, HDGF, HDHD5, HDLBP, HEBP1, HEBP2, HECTD3, HEXA, HEXB, HGS, HIBADH, HIBCH, HID1, HINT1, HIP1R, HK1, HK2, HKDC1, HLA-A, HLA-B, HLA-C, HLA-G, HMCN2, HMGA1, HMGB1, HMGB2, HMGCL, HMGCS1, HMGCS2, HMGN1, HMOX1, HNF4A, HNRNPA0, HNRNPA1, HNRNPA2B1, HNRNPA3, HNRNPC, HNRNPD, HNRNPDL, HNRNPF, HNRNPH1, HNRNPH3, HNRNPK, HNRNPL, HNRNPM, HNRNPR, HNRNPU, HNRNPUL1, HNRNPUL2, HOOK1, HP1BP3, HPCAL1, HPGD, HPRT1, HSD17B10, HSD17B11, HSD17B12, HSD17B2, HSD17B4, HSD17B7, HSDL2, HSP90AA1, HSP90AB1, HSP90B1, HSPA1A, HSPA4, HSPA5, HSPA8, HSPA9, HSPB1, HSPD1, HSPE1, HSPH1, HTATIP2, HUWE1, HYOU1, IARS1, IARS2, IBA57, IDE, IDH1, IDH2, IDH3A, IDH3B, IDH3G, IDI1, IGF2BP2, IGF2R, IGFBP2, IK, ILF2, ILF3, ILK, IMMT, IMPA1, IMPDH2, INF2, IPO4, IPO5, IPO7, IQGAP1, IQGAP2, IRF2BP2, IRGQ, IST1, ITGA2, ITGA6, ITGAV, ITGB1, ITGB4, ITLN1, ITPA, ITPR3, IVD, JPT1, JUP, KARS1, KHSRP, KIAA1671, KIAA2013, KIF13B, KIF5B, KLC1, KLC4, KPNA4, KPNB1, KRT1, KRT10, KRT18, KRT19, KRT2, KRT20, KRT6B, KRT7, KRT77, KRT8, KRT9, KTN1, LACTB, LACTB2, LAD1, LAMA3, LAMP1, LAMP2, LAMTOR2, LAP3, LARP1, LARP4B, LARS1, LASP1, LBR, LDHA, LDHB, LDLR, LETM1, LGALS3, LGALS3BP, LGALS4, LIMA1, LIN7C, LLGL2, LMAN1, LMAN2, LMNA, LMNB1, LMNB2, LMO7, LOC102724023, LONP1, LPP, LRBA, LRP1, LRPAP1, LRPPRC, LRRC1, LRRC47, LRRC59, LRRFIP1, LSM7, LSR, LSS, LTA4H, LUC7L2, LUC7L3, LUZP1, LY75, LYN, LYPLA1, LYPLA2, LYZ, M6PR, MACF1, MACROH2A1, MAGT1, MAN2A1, MANF, MAOA, MAOB, MAP2K1, MAP2K2, MAP2K3, MAP4, MAP7, MAPK1, MAPK13, MAPK3, MAPRE1, MAPRE2, MARCKS, MARCKSL1, MARK2, MARS1, MAT2A, MAT2B, MATR3, MCCC2, MCM3, MCTS1, MCU, MDH1, MDH2, ME1, MEP1A, MESD, METAP2, MIF, MISP, MLEC, MME, MMUT, MOB1B, MOB2, MOGS, MPI, MPST, MRPL12, MRPL43, MRPL44, MRPS2, MRPS22, MRPS34, MRTO4, MT-CO2, MTA2, MTCH2, MTDH, MTHFD1, MTHFD1L, MTTP, MTX2, MUC1, MUC13, MUC17, MUC2, MUC3A, MVD, MVK, MVP, MYH14, MYH9, MYL1, MYL12A, MYL6, MYO15B, MYO18A, MYO1A, MYO1C, MYO1D, MYO5B, MYO6, MYO7B, MYOF, NADSYN1, NAGK, NAMPT, NANS, NAP1L4, NAPA, NAPG, NAPRT, NARS1, NASP, NAXD, NCKAP1, NDRG1, NDRG3, NDUFA10, NDUFA2, NDUFA5, NDUFA6, NDUFA7, NDUFB10, NDUFB11, NDUFS1, NDUFS2, NDUFS3, NDUFV1, NENF, NEU1, NFKB1, NHERF1, NHLRC2, NHSL3, NIBAN1, NIBAN2, NIPSNAP1, NIT2, NME1, NME2, NMT1, NNT, NOMO3, NONO, NOP2, NOP56, NOP58, NPC2, NPEPPS, NPM1, NPTN, NQO1, NQO2, NSDHL, NSF, NSFL1C, NSUN2, NUBP1, NUCB1, NUCB2, NUCLEOLIN, NUDC, NUDCD1, NUDT21, NUDT5, NUMA1, NUMB, NUP155, NUP35, NUP93, NUP98, NUTF2, OAT, OCIAD2, OCLN, OGDH, OLA1, OLFM4, OPA1, OPLAH, OSBP, OTC, OTUB1, OXA1L, OXCT1, OXSR1, P4HA1, P4HA2, P4HB, PA2G4, PABPC1, PABPN1, PACSIN2, PAFAH1B1, PAFAH1B2, PAICS, PAK1, PAK2, PALLD, PAPSS2, PARK7, PARP1, PARP4, PARVA, PBDC1, PBLD, PC, PCBP1, PCBP2, PCCA, PCK1, PCK2, PCMT1, PCNA, PCNP, PCYOX1, PCYT2, PDAP1, PDCD10, PDCD4, PDCD6, PDCD6IP, PDE12, PDHA1, PDHB, PDHX, PDIA3, PDIA4, PDIA6, PDLIM1, PDLIM2, PDLIM5, PDS5A, PDS5B, PDXDC1, PDZK1, PEBP1, PEPD, PEX11B, PEX19, PFAS, PFDN2, PFDN6, PFKFB2, PFKL, PFKP, PFN1, PGAM1, PGD, PGK1, PGM1, PGM2, PGM3, PGRMC1, PGRMC2, PHACTR2, PHB1, PHB2, PHF5A, PHGDH, PHPT1, PICALM, PIGR, PITPNB, PITRM1, PKM, PKN2, PKP2, PKP3, PLBD1, PLCB3, PLEC, PLEKHA1, PLEKHA6, PLIN3, PLOD1, PLOD2, PLOD3, PLPBP, PLS1, PLS3, PLXNB2, PML, PMM2, PMPCA, PNP, PNPO, POF1B, POLDIP3, POR, PPA1, PPA2, PPCS, PPIA, PPIB, PPL, PPM1A, PPM1G, PPME1, PPP1CB, PPP1R12A, PPP1R2B, PPP1R7, PPP2R1A, PPP2R5E, PPP3CA, PPP4R1, PRDX1, PRDX2, PRDX3, PRDX4, PRDX5, PRDX6, PREP, PRKAR2A, PRKCSH, PRKDC, PRMT5, PRPF19, PRPF3, PRPF40A, PRPF6, PRPF8, PRPS1, PRPSAP2, PRR15, PRRC1, PRXL2A, PRXL2B, PSAP, PSAT1, PSMA1, PSMA2, PSMA3, PSMA4, PSMA5, PSMA6, PSMA7, PSMB1, PSMB2, PSMB3, PSMB4, PSMB5, PSMB6, PSMB7, PSMB8, PSMC1, PSMC2, PSMC3, PSMC4, PSMC5, PSMC6, PSMD1, PSMD11, PSMD12, PSMD13, PSMD14, PSMD2, PSMD3, PSMD4, PSMD5, PSMD6, PSMD8, PSME1, PSME2, PSPC1, PTBP1, PTCD3, PTGES3, PTGR1, PTK2, PTPN11, PTPN12, PTPRF, PTRH2, PTRHD1, PUF60, PXN, PYCARD, PYCR1, PYCR2, PYGB, PYM1, QARS1, QDPR, QPRT, QSOX1, RAB10, RAB11B, RAB14, RAB1A, RAB25, RAB27B, RAB2A, RAB3GAP2, RAB5C, RAB6A, RAB7A, RABGGTA, RAC1, RACK1, RAD23B, RAD50, RALA, RALY, RAN, RANBP1, RANBP2, RANGAP1, RAP1B, RAPH1, RARS1, RBBP4, RBBP7, RBM12, RBM14, RBM17, RBM4, RBM47, RBM8A, RBMX, RBP2, RCC1, RCC2, RCN1, RDH11, REEP5, REEP6, REG4, RETSAT, RHOA, RHOF, RIC8A, RNASE1, RNASET2, RNF213, RNH1, RNPEP, ROCK2, RPIA, RPL10, RPL10A, RPL11, RPL12, RPL13, RPL13A, RPL14, RPL15, RPL17, RPL18, RPL18A, RPL19, RPL21, RPL22, RPL23A, RPL24, RPL26, RPL27, RPL27A, RPL28, RPL29, RPL3, RPL30, RPL31, RPL32, RPL35, RPL35A, RPL36, RPL36A, RPL38, RPL4, RPL5, RPL6, RPL7, RPL7A, RPL8, RPLP0, RPLP2, RPN1, RPN2, RPS10, RPS11, RPS12, RPS13, RPS14, RPS15A, RPS16, RPS17, RPS18, RPS19, RPS2, RPS20, RPS21, RPS23, RPS24, RPS25, RPS27A, RPS27L, RPS3, RPS3A, RPS4X, RPS5, RPS6, RPS6KA1, RPS6KA3, RPS7, RPS8, RPS9, RPSA2, RRAS2, RRBP1, RSL1D1, RTCB, RTN4, RTRAF, RUVBL1, RUVBL2, S100A10, S100A11, S100A13, S100A14, S100A4, S100A6, SACK1B, SACK1H, SAE1, SAFB, SAMM50, SAR1B, SARNP, SARS1, SARS2, SBDS, SCARB2, SCCPDH, SCD, SCFD1, SCIN, SCLY, SCO2, SCP2, SCRN1, SDCBP, SDHA, SDHB, SEC13, SEC16A, SEC22B, SEC23A, SEC23B, SEC23IP, SEC24A, SEC24C, SEC24D, SEC31A, SEC61A1, SEC61B, SELENBP1, SEPTIN10, SEPTIN11, SEPTIN2, SEPTIN7, SEPTIN9, SERBP1, SERPINB1, SERPINB5, SERPINB6, SERPINB9, SERPINH1, SETSIP, SF3A1, SF3A3, SF3B1, SF3B2, SF3B3, SFN, SFPQ, SFXN1, SFXN3, SGPL1, SH3BGRL3, SH3GL1, SH3GLB2, SH3KBP1, SHMT1, SHMT2, SHPK, SHROOM3, SHTN1, SI, SIAE, SKP1, SLC12A2, SLC12A7, SLC16A1, SLC16A3, SLC25A13, SLC25A24, SLC25A3, SLC25A5, SLC25A6, SLC2A1, SLC3A2, SLC4A4, SLC67A1, SLC6A8, SLK, SMARCA5, SMC3, SMIM24, SMS, SNAP23, SND1, SNRNP200, SNRNP70, SNRPA, SNRPB, SNRPD1, SNRPD2, SNRPD3, SNU13, SNW1, SNX1, SNX12, SNX2, SNX6, SOD1, SORD, SPAG9, SPATS2L, SPCS2, SPINT1, SPP1, SPR, SPTAN1, SPTBN1, SPTLC1, SQOR, SRC, SRI, SRP14, SRP68, SRP72, SRP9, SRPRB, SRRM1, SRRM2, SRRT, SRSF1, SRSF2, SRSF3, SRSF4, SRSF5, SRSF7, SRSF9, SSB, SSBP1, SSH3, SSRP1, ST13, ST14, STAT1, STAU1, STIP1, STK24, STK39, STMN1, STOML2, STRAP, STRN3, STT3A, STT3B, STX7, STXBP3, SUB1, SUCLA2, SUCLG1, SUCLG2, SUGT1, SULT1A3, SULT1C2, SUMF2, SUPT16H, SURF4, SVIL, SWAP70, SYAP1, SYNCRIP, SYNE1, SYNGR2, SYNJ2BP, SYPL1, SYTL4, TACSTD2, TAF15, TAGLN2, TALDO1, TAP1, TARDBP, TARS1, TBC1D23, TBCA, TCEA1, TCOF1, TCP1, TECR, TES, TF, TFAM, TFF2, TFF3, TFG, TFRC, TGM2, THRAP3, TIMM44, TJP1, TJP2, TKFC, TKT, TLN1, TM9SF2, TM9SF3, TM9SF4, TMCO1, TMED10, TMED2, TMED4, TMED5, TMED9, TMEM181, TMEM33, TMF1, TMOD3, TMPO, TMT1B, TMX1, TNIK, TNPO1, TOM1, TOMM5, TOMM70, TOP1, TP53BP1, TP53I11, TP53I3, TPD52, TPD52L2, TPI1, TPM1, TPM3, TPM4, TPMT, TPP2, TPR, TPRN, TPT1, TRA2B, TRAM1, TRAP1, TRAPPC3, TRIM25, TRIM28, TRIP11, TRIR, TSFM, TSG101, TSN, TSNAX, TSPAN8, TST, TSTD1, TTC38, TTLL12, TTN, TUBA1B, TUBA1C, TUBA4A, TUBB, TUBB4B, TUFM, TWF1, TWF2, TXN, TXNDC17, TXNDC5, TXNL1, TXNRD1, U2AF1, U2AF2, UBA1, UBA2, UBAP2L, UBE2K, UBE2L3, UBE2M, UBE2N, UBE2V1, UBL4A, UBR4, UBXN1, UCHL5, UFL1, UGDH, UGGT1, UGP2, UGT1A1, UGT2B17, UGT8, UMPS, UNC13D, UNC45A, UPF1, UQCRB, UQCRC1, UQCRC2, UQCRFS1, UQCRH, USH1C, USO1, USP14, USP47, USP5, USP7, USP9X, VAMP3, VAMP8, VAPA, VAPB, VARS1, VASP, VAT1, VBP1, VCL, VCP, VCPIP1, VDAC1, VDAC2, VIL1, VILL, VNN1, VPS26A, VPS28, VPS29, VPS35, VPS4B, VSNL1, VTA1, VWA5A, WARS1, WASHC2C, WASL, WDFY4, WDR1, XPNPEP1, XPO1, XPO7, XRCC4, XRCC5, XRCC6, YARS1, YBX1, YKT6, YLPM1, YWHAB, YWHAE, YWHAG, YWHAH, YWHAQ, YWHAZ, ZC3HAV1, ZFR, ZG16, ZYX
